Paper: PMC11775541
Source: Rummagene, which extracts columns of genes from supplementary tables. Genes are given as human symbols even where the study used another organism, and not in the table's order.

Column: ALZ-21-e14379.nxml-TABLE_2-Gene; ALZ-21-e14379-s001.docx-22-Gene
Genes (18): ADAMTSL3 CRHR2 FBRSL1 IFT20 ITSN1 LRP1B MMEL1 NAGLU POPDC2 PSPH RAB5C SCN4A SEZ6 SLC5A9 STAT5A TCHP ZC3H18 ZZEF1

Column: ALZ-21-e14379-s001.docx-19-Supplementary_Table_S2_16_putative_risk_rare_coding_variants_for_episodic_memory_decline_implicated_by_single_rare_variant_association_analysis_1
Genes (16): ADAMTSL3 FBRSL1 IFT20 LRP1B MMEL1 NAGLU POPDC2 PSPH RAB5C SCN4A SEZ6 SLC5A9 STAT5A TCHP ZC3H18 ZZEF1

Column: ALZ-21-e14379-s001.docx-23-Gene
Genes (16): ADAMTSL3 CRHR2 IFT20 ITSN1 LRP1B MMEL1 NAGLU POPDC2 PSPH RAB5C SCN4A SEZ6 SLC5A9 STAT5A TCHP ZZEF1
